Gene lists read by software from the paper's tables and supplementary files (Rummagene). Names were converted to human gene symbols, whatever the organism studied; row order is not kept.

Genes (8): JAK3, IRF7, BAX, ATF4, STAT3, AKT1, IL32, STAT1
Column: oncotarget-08-61761.nxml--Unnamed_0
Caption: We next addressed whether the changes in protein expression after ONC**2**  Changes in mRNA levels of related molecules in 3 CTCL cell lines treated with ONC201ONC201 for 72 heIF2S1ATF4AKT1BAXJAK3STAT1STAT3IRF7NF-κBIL32

Paper: PMC5617462
